Source: Rummagene, which extracts columns of genes from supplementary tables. Genes are given as human symbols even where the study used another organism, and not in the table's order.

Genes (24): A1CF, ADAM10, E2F1, E2F3, EGFR, FABP1, FADD, FOXO3, GAB1, GHR, JUN, MCL1, NFATC3, NFE2L2, NR0B2, NR1I2, ONECUT1, PDPK1, PLG, PPARA, RXRA, SOCS3, TGFB1, TXNIP
Column: 12864_2025_Article_11786.nxml-Table_4-Genes

Paper: PMC12247444
